Paper: PMC10965919 (part 4 of 5)
Gene lists read by software from the paper's tables and supplementary files (Rummagene). Names were converted to human gene symbols, whatever the organism studied; row order is not kept.

Column: 41467_2024_46817_MOESM4_ESM.xlsx-8_Single-_cross-modality_genes-Unnamed_4
Genes (403): REST TWF2 TFCP2 MTUS1 ANKFN1 SLC25A37 UBALD1 ATP5MC2 ACP2 FOXN2 EXOC6B EXOC6 CCN3 OSM ABLIM1 FGFR1 PIK3C2B BMP8A DNAH7 CSNK1G3 CPED1 PKM SEMA3D PDE12 SP7 ARL3 PCBP2 WDR82 ATG13 LACTBL1 USP38 BNIPL MICAL3 EPCIP SIX1 GSDMA SOX6 ALX3 SYNGAP1 TRIM65 KDM4A RTEL1 HIGD1B INHBC EPO ZNF10 PTPRJ CAPN12 COL11A1 TMED5 CERS2 CHMP1A ACAD10 SLC17A1 CPLANE2 ARF4 C14orf39 GAB2 VPS26B AMIGO3 MTF2 ANGPT2 ATF7-NPFF ESPL1 NPEPPS SLC13A3 CAVIN1 TNFRSF11B GREB1L ERBB2 SLCO1A2 TCP11 ZFP36L1 SIRT4 DST SLC10A6 NARS2 DCST2 BET1L CAPZB CCR10 USP35 H2AC6 DNMT3A OR5V1 SIRAL2 BCAS3 HMBS RELN FBXL5 CCDC18 GID4 SETD9 MDK LRP4 DRC3 PGR TCF23 MYO9A CTSS CENPP UNC13D CHRM4 MUS81 CHFR MTMR11 ACO1 UBA5 MIB1 H1-1 BAP1 XRCC4 MTHFSD SENP8 HORMAD1 DCST1 GSDMB PGAP3 PASK SETDB1 SIX6 ATF7 TARBP2 PPRC1 ADAMTS6 TAF2 PTRH2 ADAMTS13 EIF4G1 PRUNE1 RDH14 ERF AGAP5 KLHL24 SFRP4 COLEC10 SCYL1 H2BC4 BRAP RAI1 COL14A1 ARFGEF2 IL3 STRIP1 ATPAF2 PRKAG1 GLRA1 OR4C5 EFTUD2 CHEK2 H2BC5 ZNF311 YDJC IFI35 TBX1 FMNL2 ALG3 RPS12 NKAPL SOCS2 MAPKAPK5 ZFYVE21 PISD RETREG3 DHX36 ZMYND10 GOSR2 ALDH2 GRAMD2A SCGN ABCB9 CENPL DCLK1 MGMT LAMTOR2 FAM131A AMHR2 DSCC1 CCDC171 SERPINC1 GFPT1 SEMA3G CARMIL1 ANHX BAMBI AFG2A FBF1 COL4A2 MLX PLEKHG1 ACTL6B PRR23A TBKBP1 ROMO1 STAC3 BOLA1 RERE TRIM47 TTC28 SV2A PBX4 PABPC4 MAP2K5 EBF1 PPP2R3A RC3H1 DARS2 SHF R3HDM2 HARBI1 PRKAG2 ERGIC3 FSD2 PACSIN3 AP5B1 SSR2 ERG SLC17A2 VPS45 HIGD1C BCL2 C1QL1 MMAB PLEKHO1 MINDY1 CSE1L ERC1 IFRD2 GLYCTK KDM6B LIN28B DNAH1 MVK ARHGEF26 HYAL3 COASY G3BP1 PRDM7 WWOX GALR3 DNM3 RSPH6A PARP6 SCAND1 MACROD2 DDN LMX1B TSPAN19 FHOD3 NISCH TRMT11 ZAP70 HSD17B1 ATXN7L3 ITGB8 SYT1 FRAT1 STAT1 AJUBA F2 TLR9 DNAAF19 PDE8A GOLPH3L DGKZ BAZ1B RTN1 IGFBP7 EIF2S2 HSCB TAL1 MLXIPL WNT5A TMEM167A BNC2 SLC17A4 MSI2 CBX5 STAU1 GLS PIPOX C2orf69 SLC11A2 SH2B3 EYA4 RASSF1 MAIP1 GMPPB IGF2 PRR13 SLC12A9 FER EFEMP1 ACHE GPR155 SLC38A6 STAT6 CACFD1 NAGLU CSRNP2 H3C12 HYAL1 ETS1 IDUA MAP1LC3A NOA1 DENND2B CNTNAP1 GSK3A FAM187A RBM39 SF3B4 DCAKD DLX6 SKOR1 HLA-G MAP3K12 AMBRA1 CLTC LMX1A TAB2 ABHD3 IFT22 CPA3 UNK PDE7B CCDC43 ZNF891 FZD9 TSC2 TYW5 MCL1 SKAP1 MSX1 KLHL20 OR4B1 POLR2B ARNT ECM2 H1-6 ITCH SRRT SCAND3 DEPTOR TFR2 DR1 ADAMTSL4 TMEM116 TBC1D10A NEURL1 JAK1 GFAP TUBG2 NCOA6 PIGU FTH1 SCUBE2 ZNF268 GOLGA3 WNT16 PSMC3IP ZBTB37 SFI1 SLC5A5 TP53INP2 ATXN2 CC2D2A TUBG1 FBN1 PLA2G3 FCF1 KPNB1 TF C1orf56 THNSL1 LTBP3 LRRIQ1 PKHD1 MECOM PITX1 MYO18A DYNLRB1 INS ITGB3 ZBTB7A TXNDC5 TBX15 NR2C1 FOXL1 TBL2 TUBA1C GABBR1 DRG2 BCL7B EFNA4 SLC39A12 ZBTB9 SEMA6C EFCAB13 CENPA BAG5 RALY LEF1

Column: 41467_2024_46817_MOESM4_ESM.xlsx-8_Single-_cross-modality_genes-Unnamed_6
Genes (7): APOC1 ANO1 CADM2 TBC1D12 UFL1 FHL5 PLCE1

Column: 41467_2024_46817_MOESM4_ESM.xlsx-15_cFDR_genes-Data_15_Positionally_mapped_genes_from_the_original_GWAS_or_conditional_FDR_loci
Genes (56): MAD1L1 RHOA RAB27B ZMYND8 CAMKV SLC25A20 CELF4 C3orf62 CDHR4 AMT CCDC71 UBA7 RNF123 LRFN5 NDUFAF3 SORCS3 DALRD3 SPAG16 IP6K2 NCKIPSD WDR6 NRXN1 LAMB2 BSN QARS1 INKA1 ESR1 TCF4 TCTA MEGF11 P4HTM DRD2 MST1 MST1R PHF2 PRKAR2A MON1A DAG1 QRICH1 USP4 NICN1 KLHDC8B USP19 IGSF9B GMPPB ARIH2 CIRSR IHO1 IP6K1 EYS IMPDH2 GPX1 AMIGO3 NEGR1 TRAIP CIMIP7

Column: 41467_2024_46817_MOESM4_ESM.xlsx-15_cFDR_genes-Unnamed_2
Genes (496): BTBD18 PRSS16 MDGA2 MARCHF9 SCAND3 PIPOX ARL17B KCNJ13 ST7L DUSP13B VPS54 FLRT1 GCHFR EFCAB5 BDNF NSF MANEAL HIP1 PCDHGA1 WASF3 FMNL2 TMEM106B STH ITIH4 PAX6 LIN28B LAMB2 OPN1SW EEF1AKMT3 CENPL YPEL4 COA8 EIF3M SEMA6D TCF12 ARL17A KLF11 SLC25A17 IP6K1 NT5DC2 GPR137 STIP1 QARS1 CRHR1 PBRM1 GINS4 RPRML OR5V1 FAF1 NXN POLL MAML3 USP28 UGP2 AFAP1 TCAIM PRKN QSER1 ELAVL4 ZSCAN31 PHF2 PLCL2 GPX6 PCDHGB4 AMT SNF8 NEK4 USP19 CFAP141 P4HTM IP6K2 UQCC5 PPP6C CACNA2D2 CLP1 KLC1 TP53I13 PCNX1 ESR1 USP4 ZW10 DCAF1 CSNK1G3 PLEKHM1 GOLGA1 LRFN5 ASCC3 YLPM1 OST4 RHOA DYRK1A EFCAB13 KRIT1 TRPT1 TRIM62 MRPL33 PCDHGB3 MAD1L1 GPX1 EFHD1 PRKAR2A KIF2A MEGF11 KNL1 PTPRJ MYO18A PCDHGB6 RMDN3 ZMYND8 AREL1 ZNF512 GOSR2 SNORC TSPAN31 ANKK1 IQCF3 PCDHGC4 FOXP2 WIPF1 AGBL2 HAPLN4 GLOD4 DARS2 MAPRE3 DCC UBAP2L TRMT61A NDUFAF3 PCDHGA10 SPRY2 OR4A47 RPAP2 MAU2 OTX2 RASGRP3 AVIL H2BC11 RBM6 STYXL1 AZIN2 BTN3A1 EYS CCDC34 SNX8 C1QTNF4 SPAG16 ROBO2 OR2H2 MDH1 DIMT1 FCF1 SCAI ZNF311 DAG1 ASXL3 ANKRD33B GPN1 COL7A1 SORCS3 OR10C1 PCDHGB1 TOPAZ1 ARPC5L OSBPL9 BTN1A1 MSRA BTN2A1 RPS6KL1 FAM120AOS IRS2 CIMIP7 STAB1 UBE2Z NDUFS3 VEGFB TRIM27 CYP27B1 LRRC37A2 ADAMTS16 MAPKAPK3 WDR53 TMPRSS5 GIT1 GCKR AMIGO3 FBXW4 DALRD3 ITGB6 OR2B3 GABBR1 BTN3A3 SYNE2 CAPZA1 SLC25A20 NUP160 DNAH14 FAM120A PTPMT1 TCTA PPP2R3A ARL3 GPC5 RHOC OR4S1 MDGA1 OR2J2 ZBTB37 H2BC12 RIPOR3 MON1A EMILIN1 CDHR4 POM121L2 SGCZ TMEM214 PTPRT DNAJC17 GPD2 PCDHGA12 AK2 OR12D3 NISCH NRDC OR2W1 ZDHHC5 PWP1 SEMA3F TBKBP1 PPP1R14B LRRC3B MDH2 OR2H1 SPATA31H1 AGBL4 GNL3 MACROD1 NCAM1 GIGYF2 FNBP4 LBR PACRG PRRG4 MLLT10 PCDHGC5 YJEFN3 NOL4 NUDT22 ZMAT4 GLT8D1 TRIM64C PCDHGA9 NPEPPS APEH BCL11A CCDC73 CTDSP2 EHBP1 GATAD2A AFF3 MOV10 NICN1 WNT3 NEGR1 METTL13 GPR52 BTN2A2 NDUFA13 PCDHGA8 AGAP2 METTL1 SELENOH ATF7 SORCS2 TEX264 TTC12 CELF4 MTCH2 GLMN MTERF1 CALCOCO2 COMTD1 MST1 TMX2 RABEPK POR PROX2 OR14J1 SLC4A1AP RAB3B ELP4 SSH2 QRICH1 ARHGAP27 RAB27B DIAPH1 TRIM73 BAG5 MRM2 MCHR1 TNRC6B ABCB9 ZCCHC7 CALU PCDHGA11 VDAC3 AGBL5 ZFYVE21 RABGAP1L ZKSCAN3 KBTBD4 TMEM108 ATF7-NPFF SGCD LRRC37A SRRM3 C3orf18 PTCH1 EVI5 CTNND1 FAM180B FERMT3 CHSY1 GMPPB RAD51 PPM1J UBD RBMS1 FURIN CYP51A1 SFXN2 PALM H2AC11 TM6SF2 SLC20A2 DNM3 DLST DMRTA2 DRD2 ZSCAN23 DIAPH3 BAD EML1 HDAC3 SLC27A6 ATP5MC1 C3orf62 ZSCAN12 NUDT1 RTN1 MAN1A2 OR2J3 WDPCP UCN2 HMGN4 PCDHGA2 GEMIN4 CDK4 ZFHX3 DPCD RPS6KC1 ASCL4 MYRF CDKN2C TMEM258 UBA7 MAS1L MTHFD1 ZNF280D NCKIPSD AKAP9 CACNA1C CAMKV BPTF C1orf53 RPL5 DIPK1A TRAPPC9 GRM2 TPM3 INKA1 SPPL2C ANKRD13B OS9 WNT2B IMPDH2 SDK1 RARB TTLL6 C15orf62 IQCF5 ATP5MC2 FADS2 KLHDC8B ANKIB1 IGSF9B PCDHGA5 WDR38 DKK4 SUGP1 NUP210L CLDN25 EPHA10 KANSL1 SAMD8 PGBD1 CGREF1 ZNF536 LRRD1 CILP2 C1GALT1 GIP VASH2 PCDHGB7 HSPA5 DOCK3 RAD54L2 TSFM ANGEL2 KLF7 TCF4 PCDHGB2 PRDM4 GOLGA7 C17orf58 RBFOX1 MST1R PCDHGA6 RCN1 FKBP2 FEN1 LTAP1 SPCS1 KPNA2 PCDHGC3 NR4A2 BORCS5 CCDC121 MRM3 MAPT PGPEP1 CELF1 MED19 ST13 PCDHGA7 ZNF462 RPL35 EFNA5 PCDHGA3 ESR2 OR4C3 EYA2 KHK DNAJC1 ARIH2 CDH18 BTRC SKIDA1 OR2J1 ABHD15 PTPN1 OR11A1 ASTN2 DHRS7 DUSP16 GATAD2B NRXN1 CIRSR PCDHGA4 ARHGEF10 XRCC3 RNF123 PFKFB4 FES DNAJC4 GNAT1 WDR6 CCDC71 KPNB1 RBKS ITIH1 IQCF2 PLCB3 NAA11 FADS1 DPYSL5 IHO1 TRAIP BSN FOLH1 CYS1 ITIH3 TSSK6 FBXO45 SUPT7L ITGB3 VDAC2

Column: 41467_2024_46817_MOESM4_ESM.xlsx-15_cFDR_genes-Unnamed_4
Genes (166): H2BC11 CCDC87 SDC4 MACROD1 CSF3 RPL13 PARP10 HAPSTR1 GSDMA SPG7 DOCK2 FEN1 FADS2 CUL4A SLC17A2 ANK3 FADS1 PACS1 SLC17A3 PLEC H2BC5 BNC1 TM6SF1 TRANK1 NDUFB2 DPP3 RBM4B GSDME NEK4 BRAF THRA HDGFL3 HOMER1 SLC17A4 HDAC5 PLCB3 RAMAC ITIH3 ZDHHC24 CPNE7 SCGN FKBP2 STAB1 TMUB2 HMGN4 TENM4 XPNPEP3 HOMER2 ADCY2 MRPL11 PSMD3 LAMA5 PCID2 TRPT1 CCS ZSCAN2 LMAN2L WDR73 H1-1 MED24 H2AC7 RBX1 SLC17A1 BTN1A1 STK4 FURIN GAL3ST3 TRIM38 NPAS4 ZNF322 PRSS16 SP4 CNIH2 CATSPER1 NT5DC2 HRH3 CACNA1C ITIH1 SPCS1 H3C4 BTN2A1 MYRF ATXN7L3 GLT8D1 PBRM1 GOLGA6L4 SEC11A NUDT22 C15orf40 MAD1L1 ITIH4 CACNB2 SPATC1 TMEM151A SLC25A17 GRINA TMEM178B ADAD1 PELI3 GRIN2A MATN4 RAB1B BTBD1 NMB ADRM1 TOMM34 STARD9 GNL3 CNNM4 MCHR1 ZNF592 RBPJL RBM14-RBM4 ZNF184 OSBPL2 CTSF DNAJB7 SF3B2 TMEM258 BBS1 BTN3A3 ADAMTSL3 PROZ RPS6KA2 FES ST13 BLTP1 ALPK3 POM121L2 STIP1 H2AC11 KLC2 ABT1 HFE FERMT3 H2BC4 ZNF391 ADD3 THSD7A SRPK2 SHANK2 KCNS1 UQCC5 SPTBN2 YIF1A INSYN2B HROB DNAJC4 SYNE1 BTN3A1 CACNA1B PALS2 IL2 RBM14 RBM4 OSBPL3 G6PC3 VEGFB ASB16 KCNB1 PPP1R14B IL21 H2AC6 BASP1 BCL11B XPNPEP1

Column: 41467_2024_46817_MOESM4_ESM.xlsx-15_cFDR_genes-Unnamed_6
Genes (1063): KLC2 PSMD3 ZSCAN2 SLC41A1 INHBC PLPP6 DHX35 DNAJB4 KIF22 CACNA1D MACROD2 OSBPL3 TRIM8 OSBPL2 PTPN11 DCBLD1 THYN1 RCBTB1 DHH PPP1R35 MSRA NEIL1 MYL1 PCDHA13 RBX1 ZCCHC7 SLC7A6OS TM6SF1 H2BC11 MAP2 SPCS1 CCDC91 NFIX PMVK LAMA5 CFAP251 SLC12A9 TFB1M PRKAR1B STIMATE LRRC59 SCLT1 STK4 RWDD2A ZNF358 ENTREP1 PTPRT NFATC3 NDFIP2 QPCT DMTN GSS GNL3 FOXN3 NACA CTCF HIVEP1 RBM14-RBM4 ALG3 PLEC DAND5 RBM14 TAF6 PDF PSMA3 WDPCP ADAM15 PNMT SULT6B1 PTGIS TRIM27 PLEKHA6 DIP2C ZMYND11 FES MLLT10 ACTN4 YJEFN3 CINP CD40 MACROD1 PELI3 SUGP1 ANK3 SNAP91 GSK3A LSAMP BTN1A1 EME1 HECW2 FAHD2B OR2W1 FURIN PARD6A EIF5 NAA40 SLC10A4 PALS2 OTUB1 THAP3 NCOA6 COX5B GRINA MCHR1 TRAPPC4 FANCL TMED6 CTSF TCF4 ACAD10 SF3B2 WIPF3 JOSD2 PCDHA4 H1-4 PIK3C2B GDI2 ANKIB1 FADS1 RHEBL1 SLC17A4 PRKD3 RIN1 CTSS STARD7 OLA1 JPT1 SHC1 CSE1L ASXL3 INPP4B INPP5J GLT6D1 PCNT ZAP70 DIP2A PLCL1 LRP8 HOMER2 FHOD1 VPS45 SLAIN2 SNUPN ADGRV1 PIGU TMEM258 CENPA ADAMTS4 TMEM178B CPSF6 ASAP2 CUL3 PCDHA10 BTN2A1 NME1-NME2 GSDME H2AC7 KIF1A EDC4 STAG3 ADAP1 C16orf86 PRXL2B CRK KCNK3 TIMP4 TMCO4 DNAJB9 MTCL2 ACAD8 GOLGA6L4 CZIB ZDHHC1 GHITM SLC4A10 SYT13 ZNF839 XPNPEP1 NT5DC2 GDPD3 PRKD1 PRIM1 KCNJ15 RPRML TOX PRM3 NUDT22 DCC RPS6KA2 SYT1 ZNF197 ACTR1A UPK2 SNX33 MAU2 KCTD19 METTL21C SRRT ECE2 SLC29A2 RBFOX1 MIGA1 ATP6V0D1 TMX1 DNAJC4 BOLL JAM3 CDCA2 PLCB3 KDM2B HSPE1-MOB4 MRPL33 ARL3 EIF4G1 DCST2 SLC52A2 PCDH17 BCL11B ANKRD44 BTN3A3 CLDN20 MAPRE2 NME2 PIPOX ETV5 JAZF1 H2AC6 NRCAM NUCKS1 INSYN1 H2BC5 AXDND1 ZDHHC8 PRSS16 SLC17A3 SFXN2 ZMIZ1 PNPLA6 COCH PACSIN2 STAU1 MAPK6 EMCN ZC3HC1 NFIA PRR14L CSK KRIT1 UBL5 GABRA2 NAA25 FGFR1 FOXR1 GLI1 NIP7 PCDHA3 NEXN SIN3A VAV3 KCTD13 ALDOA VPS26B RFTN2 GNB1 GOPC HSD17B6 HROB GAL3ST1 LRRC4B MVP FHIP2B CNTN5 GOSR1 VAX1 NKAIN2 TPP2 ADAD1 IL34 NAALAD2 CACNB4 DAGLA FAM131A FEN1 ATP1A3 EIF3E TMEM131 GLTP THAP5 ZNF391 MAPK11 SACK1D CAMK2N2 SUFU UTP4 H3C4 MITF ZBTB20 ST3GAL4 SLC44A2 ZKSCAN7 ACTR10 STARD3 DPEP3 MSI1 CDC25C DOCK5 CCS ENKD1 ST8SIA6 UBE2E3 CPD MYO16 DDX28 CD276 SOAT1 THOP1 ARFGAP3 PCDHA7 COQ10B SPATC1 BLK DOCK10 TMUB2 PGM3 SCRN3 SPATA6L CCAR1 DNM2 MYRF MAPK10 SIRT4 TBX6 HAS3 INO80D CAPN10 PRKCE LRP5 ZNF804A RNF185 LRRN2 GSDMA PPP2R2B DARS2 MCTP1 GJC3 CASKIN2 DGCR8 ABCC10 PPP1R1B DDN ABCC3 BTN3A1 MINDY2 ASPDH STK17B DNM3 SPPL3 UBAP2L ZNF184 ATP5MF-PTCD1 CENATAC HDGFL3 DOCK2 RCOR2 PATZ1 THAP11 TMEM151A MYBPC2 SEC14L6 PLXNA4 STARD9 SLC32A1 MMEL1 MAPK8IP1 AP3M1 PPP4C CFAP141 CYP2R1 APOB CNTN4 YWHAE ZNF311 DOC2A GPR151 ADAM10 TRPV4 C21orf58 MEF2C GFOD2 MARS1 OR2B3 TRIP6 JADE2 PRDM7 SNTB2 CHMP4C DRC4 CHDH NPL DESI1 ASPHD1 SH3RF3 CPT2 MEPCE ME1 BNC1 SPTBN2 GNRH1 NRP2 H2AC11 ANKRD16 PALM2AKAP2 NEK4 HSPE1 ADAMTSL3 SEC14L4 GATAD2B STAB1 NME1 KLHL21 WDR73 MAPK1 CYP7B1 CDIPT TET2 MANF CSF3 SLC25A17 GFRA3 ADD3 PRSS35 HTR6 GOLGA6D USP3 CNNM4 CPEB1 CPNE7 PSMD14 PBXIP1 MAPK12 NHSL3 JADE1 UQCC5 SRPK2 BBS1 GGT7 PARP10 CD47 VCL NCKAP1 TAC3 CDH8 PTCD1 MAN2C1 PTPN9 BTBD2 SORCS3 CKS1B CYP3A7 CILP2 NCOA5 KCNJ12 QTRT1 RANBP1 SPIRE2 SPIB PACS1 MBTD1 RNF19B ANKRD36 SLC17A1 RPL37A CENPL TNFRSF14 LCAT HAPLN4 BHLHE22 ATP2B2 NTS RPGRIP1 ARMC7 LLGL2 KMT2D THRA MRPL27 SLC39A7 POU2F2 ATXN7L3 SHISA6 LHFPL6 EML1 ZSWIM6 TRANK1 SFI1 TPPP3 CCDC87 GLT8D1 CHST11 GRIN2A ARMH4 MBP NPAS4 PRM2 NT5C CCDC188 PSMB10 TAF4 ANP32E ARVCF CYP2W1 PCDHAC1 PSMA1 USP35 HOMER1 YPEL2 NADK FNDC5 CACNA2D2 ADK CADPS AP4S1 OR2J1 PLXNB2 QKI PISD EDEM2 DRG1 TRPC4AP TIAM2 RAB27B ALMS1 FCER1G LTAP1 ERBB2 PCDHA9 CEBPZOS INSYN2B MVB12B GAP43 SMAD3 ARID2 HLF H2BC4 RBMS3 CACNB2 HAPSTR1 TANGO2 BASP1 SCRN1 HFE NCAPD3 OR14J1 ZCWPW1 HSD17B8 PRTG FRYL ACHE SLC12A5 NRN1L TCF12 TNP2 MDM4 SLC4A1 ADAMTS19 DCST1 SLC27A6 OLFM1 GLB1L3 SGTA RPS27 ITIH4 DPEP2 LETM2 TGM4 PLCH1 PLEKHO1 RAB3GAP2 SNX16 TMEM42 C4orf33 TENM4 PRM1 CSRNP3 G6PC3 DGAT1 TSNAXIP1 TMEM127 TCERG1 MYT1L YPEL3 HSPD1 GAREM1 SMG6 TMEM219 CERS6 THSD7A EMC10 TTBK1 TNKS RAB13 PSKH1 PCDHA1 PCID2 DCAF1 C15orf40 LMX1A COMMD4 ZBTB37 PPP2R1B TP53INP2 STAM2 ENSA ENAH BAMBI H4C8 GRIK5 ALG14 CEBPZ IQCH H1-1 WAC FAT1 PLCG1 AP4E1 STAR SF3B1 NDUFB2 RNF141 OTUD7A XPNPEP3 ACD ITPR3 PIGC ANKRD9 LANCL1 HYDIN CARMIL1 ACTR5 HPD SLC35C1 MYH7B ZFYVE21 ESRP2 GRB7 SP4 COG8 S100PBP CATSPER1 RAB29 ADCY2 ZNF35 KDM3B ABCB5 CDC42BPA NPAS3 CYP51A1 MED24 SPPL2A EIF4ENIF1 BMAL1 SSBP2 TOP3B LAMA4 EMC2 CADM2 KCNS1 SYT14 IARS2 PSMD2 MOB4 BBX LRRD1 NUP210L SNX19 APOA2 XRCC6 ITIH3 VWA5B2 TLCD3B HPCA ZNF852 ZNF276 FANCA FADS2 PPM1A DLGAP2 LMAN2L PIN1 OLFM2 PLA2G1B GAB2 ASB16 RPTOR GNAQ CARMIL2 ARPC1A TRMT2A RPS17 YIF1A FBXL6 MISO1 LYVE1 DEF8 RTN4RL1 RNPEPL1 DNAJB7 PLA2G3 AKAP9 GET4 MYO1G HDAC10 GARIN5A NDUFS2 SLC10A7 CNIH2 CPLX3 C1orf54 ARHGAP19 TRIM38 ZBTB7B ARID4A VAC14 PI16 CLCN2 COX8A C1orf105 SMARCAL1 SLC17A2 INHBE EIF2B5 LRRC36 KLHL26 ARFGEF2 RORB NSD3 PROCR SPATS2L CWC22 CCDC63 ACO2 KLC1 SHISA9 SCAF11 SLC22A7 IL2 HORMAD1 PCDHA12 PCDHA5 LIMK2 ZNF322 EIF3K ZCCHC2 GATAD2A ANKRD40 CHTF8 CHST1 BUD31 TSSK6 STAT6 BAG4 VPS4A KCNN3 SUMO2 SRR KREMEN2 PRRT2 SF3B3 ARHGAP9 RAMAC NDUFAF7 WNT9B CTRL MARS2 SHTN1 ZNF660 FERMT3 ZNF385D FBN2 ESCO2 RNF111 CDC37L1 RPS25 CD248 VEGFB YARS1 ACSS2 CAMTA1 LAYN GAL3ST3 STIMATE-MUSTN1 WSCD2 SLC37A4 KCNG1 FAM124B PAQR4 PCDHA8 IRAG1 CUL4A LSM1 DRD2 TLCD4-RWDD3 NCOR2 HRH3 PBRM1 PHF13 MTSS2 ITIH1 NUTF2 GPR52 ANKRD11 UFSP1 TIPE3 PHF5A CNN3 TCAIM XYLT2 MCL1 FMNL2 TM6SF2 LMAN1L KCNB1 HR SETD1B PGAP3 MIEN1 FAM178B EBF1 ACTR1B SLC35F6 HMGN4 FBXL12 USP33 HECTD4 CHLSN DNAAF5 FKBP2 TAX1BP1 CTTNBP2 OR2J2 RYR1 TBR1 NEMP1 PIK3IP1 ADAMTSL4 TET1 TANK SCGN ALOX5AP ZNF318 MTURN NSUN2 PPP1R14B FOXO6 IL21 HDAC5 TRPT1 DGKG FIMP1 SAMD3 HES5 TSHZ3 RIPOR1 RNF34 PCLO ZFPM1 SFMBT1 DUS2 CIRSR PMFBP1 PRKAG1 ZNF516 BLTP1 IP6K3 ZNF526 FOXG1 PREX1 DOCK3 NDUFA13 RXRB H1-3 BTBD1 UGP2 BACH2 SLC68A1 NOS1AP CIMIP6 MMD SCN2A TMEM54 MAZ RUNX1T1 DEDD2 KCTD9 MCOLN1 COX19 PCDHAC2 GRM5 NACAD RBM4 CACNA1C ABT1 ZHX3 PICALM IMP3 CRY2 RABGAP1L CA14 PRDM11 AAGAB NAB2 CCM2 FKBP14 OR2J3 TBC1D21 TMEM94 GPR155 MCM7 ZNF445 TAOK2 PTPRF ADRM1 ARL11 HAX1 FAM53C PDE3B PPP1R16B ZNF574 PROZ XRCC3 STOX1 RIMS1 TPM3 TOP1 KDM4A FRZB CCDC25 RFT1 MAD1L1 MAPK3 PPM1F MYO18A POM121L2 DNAJC11 MUSTN1 INO80E NYAP2 AZGP1 ZDHHC24 SLC7A6 SP8 TERF2 PCDH9 FUBP1 PBK FSTL5 SHANK2 PLA2G15 GOSR2 TFAP2B ANAPC5 SIK2 TCHP RING1 NMB DHFR ZNF236 MSH3 ZDHHC2 C12orf76 TLCD4 AP4M1 PYGO2 PCDHA6 CCDC89 MAGOH RBM4B CENPT STIP1 MYO1A CCDC134 UQCC2 DMRTA2 BRAF ATP9A TCAP TSR1 SLC9A5 KSR2 EFL1 UTP18 MAP1LC3A RBM26 ZNF554 VRK2 TECPR2 ALG9 CRIP3 PLEKHA8 DDHD2 TMEM208 PNPLA8 GIPC2 BABAM2 SUN1 LPIN3 AK5 DPP3 LOC400499 PPP1R13B MRPL11 MARK2 MTERF1 SAXO2 GPR35 MAPKAPK5 RGS17 PLPP5 SKIDA1 SPINDOC NCAN FLYWCH1 TSEN54 RANBP10 ZNF280D BRD3 COG4 NCAM1 AGRP SRD5A1 PLEKHG4 ST13 RAB1B FHOD3 FYN APH1A SATB2 SYNE1 HIRIP3 CALCB SYT16 RHOF PCDHA2 GOLPH3L SLC12A4 EML6 ZAR1 CAPN12 ILF3 HSD11B2 ZZZ3 PCDHA11 TMEM120B LUC7L3 RMI2 STRN3 SPG7 VPS54 HNRNPC PKMYT1 KIF15 SYTL2 DEPDC5 TMEM116

Column: 41467_2024_46817_MOESM4_ESM.xlsx-15_cFDR_genes-Unnamed_8
Genes (446): ITIH3 PALS2 THOC7 TKT NRBP2 ZNF592 GRM3 MRPL33 F2 PRDM7 OSBPL3 SLC35G2 CHRNA3 MYO16 ABCB9 H2BC11 PITPNM2 NT5C2 SLC45A1 COQ10B PCDHAC2 ZNF322 PCDHA6 PHF5A OR2B6 GATAD2A KANSL1 PRKD3 STAT6 ATXN7 RRAS HYKK KIFC1 LEMD2 MSRA FHIT ZNF823 ZNF408 MPHOSPH9 SNU13 ADAM22 NT5DC2 THRB ZNF391 KDM4A TGM7 SCRIB GRIN2A TMTC1 ZNF184 FUT9 TEF GABBR1 MAPT GOLGA6L4 NSD3 PPIP5K1 H3C12 HSPE1-MOB4 CDK2AP1 PTPRF AP3B2 TCF20 ZEB2 IP6K3 PCDHA8 DNAJC19 HIRIP3 MEF2C TBX6 RUNDC3B SNX19 NUTM1 ITPR3 KMT2E DGKZ MTMR7 ATG13 NWD2 CACNA1D CKMT1A SDCCAG8 MSL2 SERF2 SETD6 IGSF9B KLF12 KCNJ13 BNIP3L TMEM219 AKT3 H2BC1 HSPA9 SPATS2L PPP4C NMB RPS17 PLCB2 ANKRD44 MSI2 BRINP2 ALMS1 SCAND3 BTN3A3 MAIP1 H1-5 YJEFN3 VPS37A BTBD18 SYNGAP1 KLC1 CPNE7 PLCL1 GSDME MED19 LRRC37A2 OPRD1 PCDHA4 AMBRA1 LPCAT4 H1-1 NDRG4 CALN1 ZNF536 STK31 TM6SF2 NDUFA13 H2BC13 METAP1D MYO1A CEBPZ PPP2R2A ARL17A PPP1R21 POM121L2 BOLL ARL6IP4 BORCS7 ERBB4 RERE PCDHA10 PLCH2 ACO2 PPP1R13B ALPK3 TAC3 LRRC4 KCNG2 ZBTB9 RBMS3 KMT5A TP53BP1 ZDHHC5 SEPTIN3 SBNO1 MFAP3 HAPLN4 CREB3L1 H2BC15 MLN OPCML SNAP91 TRIM38 PUF60 EFCAB6 CPEB1 MAP1A MFAP4 WBP1L BTN2A1 SCGN BTN3A1 SLC25A40 ETF1 CTNND1 NAB2 RILPL2 EP300 ZKSCAN4 GALNT2 KLF6 PCDH7 PCDHA9 DKK1 ZNF664 ZNF281 CNNM2 PLEKHO1 CEBPZOS FXR1 CHADL NDFIP2 ZC3H7B TAOK2 XPNPEP3 ZNF804A TNFRSF13C BTN1A1 FOXN2 KIAA1549 H1-3 EIF5 SHANK3 TOB2 IREB2 ABT1 NEK4 GRAP MAPK3 YTHDF2 ITIH1 RBM26 ELL3 BTN3A2 AKAP6 GPX6 SULT6B1 TBC1D5 C2orf69 PRR12 LSM1 SF3B1 VRK2 CNOT1 RBFOX1 PCDHA11 SPG7 EPHX2 ZSWIM6 H4C11 PCDHA5 PMM1 ZSCAN23 GRAMD1B MDK CHRNA5 CARMIL1 QPCT GDNF PSMA4 FAM114A2 SLCO4C1 STAG1 ZNF165 ABCB1 GLB1L2 ZSCAN29 GMEB1 PRMT1 ADAMTSL3 RFTN2 NGEF SELENOH ARHGAP44 BCL11B ZSCAN16 YPEL4 SH3RF1 FIMP1 ZSCAN2 CXXC5 ARL17B R3HDM2 CSMD1 TXNRD1 B9D1 CENPM PCDHA13 CLU NDUFAF7 CHRM4 RANGAP1 DLX1 ANKRD11 NXPH4 CUTA L3MBTL2 ANKK1 ZKSCAN8 SMDT1 H2AC11 GABBR2 STAB1 PCLO ASPHD1 CSDC2 PCDHA12 SLC32A1 NDUFA6 CYP2D6 EPN2 PCCB OR2B2 TBC1D15 PCDHAC1 ATP2A2 XRCC3 CYP17A1 CCDC134 HSPE1 TSSK6 C3orf49 TUBGCP4 LCMT2 NRGN NAT8 PGBD1 ZKSCAN3 PTGIS FURIN FES PHF1 CACNB2 SRPK2 IMMP2L NAGA TLCD3B PRKG1 DGKI XRCC6 INA PRSS16 PCDHA7 KCTD13 DOC2A CTNNA1 SLCO6A1 CLP1 TTC12 WDR76 FTCDNL1 PDIA3 CTNNA2 ZSCAN9 ITIH4 OGFOD2 H2AC1 SATB2 PCGF6 NKAPL ADGRV1 ARHGAP1 SND1 ZDHHC2 YPEL3 HSPD1 PSMD6 SHMT2 GPM6A UQCC5 FANCL UQCC2 BTN2A2 RGS6 VPS45 SERINC4 MMP16 DNAH10 CHRNB4 ESAM SLC66A2 GLT8D1 VSIG2 TRNAU1AP GIGYF2 FRMD5 HARBI1 CILP2 CACNA1I DBF4 MAD1L1 CATSPER2 PPP1R16B PCDHA1 DRC4 SEC11A SREBF2 MOB4 ZFYVE21 SNORC PLCL2 TRANK1 GALNT10 SUGP1 BCL2L12 LRRC37A H4C8 TMX2 COXFA4L2 STRC AS3MT CUL3 RBKS TCF4 CCDC92 CACNA1C LETM2 BAG4 GDPD3 B3GAT1 TSNARE1 H2AC13 GNL3 MFAP1 STAR PCDHA3 PCDHA2 MTRFR MARS2 PHETA2 PPP2R3A HYPK CNTN4 NCK1 DLX2 MEI1 DPYD SCAF1 ALDOA FAM221A TYW5 ZSCAN12 BANK1 TMX1 MAPDA INO80E ZSCAN31 SGCD BABAM2 CRHR1 FGFR1 ANKRD63 WDR73 WBP2NL IRF3 MAPK7 NEMP1 SPCS1 HMGN4 MAU2 PBRM1 DDHD2 SLC39A8 HCN1 PLPP5 CNOT7
